Gene lists read by software from the paper's tables and supplementary files (Rummagene). Names were converted to human gene symbols, whatever the organism studied; row order is not kept.

Genes (258): AAK1 ACTA1 ACTR10 AGL AICDA ANKFY1 ANKRD6 ARID2 ARL5B ATP2B3 ATP6V1G1 ATXN1L BACH1 BAG5 BAIAP2L1 BCORL1 BDH1 BDNF BNC2 BOC BRAP BRD1 BRWD1 BSDC1 BTBD3 C1GALT1 C1QL2 C1orf185 C2orf80 C3orf18 C8orf44-SGK3 CAB39 CACUL1 CAP2 CARD11 CARHSP1 CBL CD274 CEBPB CHAF1A CHCHD7 CHD9 CLCN5 CLDN1 COL21A1 COLGALT1 CREG1 CSF1R CSRNP2 CTTNBP2NL DCLRE1A DET1 DHX40 DMTF1 DNAJB1 DNAJB7 DYNC1I1 E2F2 EHD1 EHF ELOC EN2 EPAS1 ERI1 ETS1 EYA2 FAM133A FAM135A FAM177A1 FAM91A1 FBXL17 FBXO11 FBXO22 FGF13 FGF7 FGF9 FOS FUT9 FXR1 G3BP2 GAB3 GCNT1 GDF6 GNAS GPM6B GSK3B H3-3A HBP1 HERC4 HIVEP2 IAPP IGDCC4 IKBKE IL6R ILF3 IRF2BP2 ITK JARID2 KANSL1 KCTD3 KCTD7 KDM2A KDM5B KDM7A KLHL5 KLHL8 KRAS KSR1 LCOR LDLRAD4 LNX2 LPCAT2 LRP1B LRRC8B LSM14A MAP3K10 MAP3K14 MAP4K4 MBNL3 MBTD1 MEIS1 MID2 MIER3 MLYCD MPEG1 MR1 MS4A1 MSANTD1 MSR1 MTREX MYBL1 MYO10 MYO1D NFE2L2 NGEF NOVA1 NRG3 NUDT4 OGN OLFML3 OTUB2 PALD1 PARD3B PATJ PAXBP1 PCDH9 PDE7A PDS5A PHC2 PHC3 PIK3R1 PITPNM3 PKN2 PLD5 PODN PRKAR1A PSIP1 PTPN2 RAB11FIP2 RAB6A RAPH1 RBAK RBMS3 RCN2 RCOR1 RELA RHEB RICTOR RIF1 RNF123 RORA RPS6KA3 RRAGB RREB1 RSPO2 S1PR1 S1PR3 SALL1 SAMD12 SATB1 SCN1A SDCBP SEPTIN11 SGIP1 SGK3 SH3PXD2A SIRT1 SLA SLC12A6 SLC2A12 SLC33A1 SLC35F5 SLC39A10 SLCO4C1 SMAD1 SMAD2 SOCS1 SOX11 SP1 SP3 SPI1 SPPL2C SPTSSA SPTY2D1 STC2 STRN3 STX16 SUFU TAB2 TALDO1 TBC1D15 TCF7L2 TERF1 TLE4 TMEM202 TMEM250 TMEM263 TMEM33 TOMM20 TP53INP1 TRAF3 TRAPPC10 TRIM23 TRIM32 TRIM44 TSHZ3 TTC28 TTL UBE2Q2 UBL4A UPP2 UQCR11 USP14 USP43 USP45 USP8 VCF1 VMA21 VPS18 VPS37C VTI1A WBP1L WDR45 WEE1 WNK3 WWC1 YOD1 ZBTB38 ZFP3 ZIC3 ZKSCAN8 ZMYM2 ZNF236 ZNF248 ZNF518B ZNF618 ZNF652 ZPLD1
Column: pone.0177664.s004.xlsx-A_TargetScan_predictions-Human_ortholog_of_target_gene
Caption: using the alternative bioinformatic algorithm RNA22. Full details are given in the supporting information (**S3 File**)  Equine target predictions for miR-155.A: miR-155 target predictions generated by TargetScan. B: Target predictions for eca-miR-155 generated using RNA22, from a list of 51 candidate genes with experimental evidence in other species. C: Statistical over-representation analysis of Gene Ontology biological function terms for TargetScan miR-155 target predictions.(XLSX)  Click here for additional data file

Paper: PMC5446123
